Paper: PMC11092068
Source: Rummagene, which extracts columns of genes from supplementary tables. Genes are given as human symbols even where the study used another organism, and not in the table's order.

Column: 12931_2024_2839_MOESM1_ESM.xlsx-Table_S1-Table_S1_Iron_Copper_and_Sulfur_metabolism_related_genes
Genes (749): ACBD6 ACSL4 ATP6V0D1 ACR APOA4 NAT8 ACACB ACOT12 PARK7 GSTM5 TP53 SOCS1 SLC35D2 IREB2 ACAN FXN SLC1A4 ATP6V1B1 GSTT2 SUCLG1 KEAP1 LRPPRC HRAS CHST12 ACSM5 LTF SRI LPCAT3 CSDE1 GYS1 BOLA2B ATF3 SLC11A1 ACVR1B ATP6V0A2 ATP6AP1 NDUFS2 ACSBG1 P2RX4 GLRX3 SULT1A2 MTF2 CISD1 SPOCK3 CHST13 PML SCO1 CHMP6 LIAS NDST4 MCOLN1 CHST15 AOC1 GGT5 BHMT GSTA2 IL33 PLIN4 PDPR WIPI1 PDK1 ABHD14B NDUFA11 GLCE SLC25A19 AP1B1 WIPI2 PDK3 GSTZ1 TPST2 SORD DRD5 SLC38A1 ATP6V0C B4GALT1 CNOT6 LCN2 KIF14 MOXD1 PDP2 NDUFC1 AKR1C1 HSD17B8 ZEB1 CIAPIN1 HSPB1 LPIN1 SLC35B2 FAR2 PPM1F GPX4 MAP1LC3B AFG2A ATM CSGALNACT1 JUN GPX1 NCOA4 AQP1 BRD4 ATP6V1E1 BACE1 SULT1C4 ETHE1 GSTO1 CIAO2A ISCA2 AKR1C3 SERPINB5 ATG3 CHST14 ATP6V1A ST3GAL6 CNDP2 CEBPG XIAP BCAN LCAT RPN1 ACSF2 GSTT1 TFAP2C ATG4D GPAM MT1HL1 CYBB SLC31A1 CSAD BHMT2 NOS2 STEAP3 CUTA MT-CO1 EIF2AK4 UST ANGPT1 ATG13 ELOVL4 SLC2A12 DLAT GSTA5 CTH SNX4 CHST11 ABCG2 LOXL3 ACOT8 CAV1 HIC1 UBC ACSL6 CCND1 ABCB7 MVK ATP6V1D TKTL1 ACOT11 ELOVL6 DRD2 GSTP1 ATP7B SCD5 MAPK1 B4GALT6 HMGCS1 DDIT4 AKT1 ATP6V1G3 ACSF3 DUOX2 SRXN1 CHST9 BAP1 SLC39A14 PDP1 EMC2 TRIB3 PRELP PLIN2 NUBP2 APP PTGES KERA MT-CO2 GSS MT1H DDIT3 SNCA MCEE HIF1A HSF1 GSTT2B UBB NCAN SCD NDST1 MAPK8 ATP6V1E2 ACP3 ACSL5 CHST2 CUTC B3GNT3 IL1A CHPF CCDC22 TGFBR1 SULT1A4 G6PD CHSY1 HSD17B11 DPEP1 ASNS PAM HPGDS HSD17B4 S100A5 LPO GSTA4 MT1G GAL3ST3 DUSP1 GLS GCH1 MRI1 SLC7A11 LOXL4 B4GALT2 OMD CHSY3 CIAO1 GSK3B ANO6 SUCLG2 MAT1A SPOCK2 HJV TPST1 NOX4 NCF2 ALOX15B MAPT LAMP2 MAFG PRKAA2 GGCT HELLS MAP3K5 GPC1 METTL16 LURAP1L HILPDA MTRR B4GALT3 MAPK14 ESD YY1AP1 ACSS1 RIPK1 SULT4A1 LUM CBR4 ACOT6 NDST2 GGTA1 THEM4 STEAP1 BMAL1 MT2A VDAC2 MMS19 MAT2B TFRC ACOT7 ATP5F1D SUMF1 MUC1 ELOVL1 HACD1 APC HACD2 GPAT4 FADS2 AP1S1 FASN PCBP1 VLDLR ADNP HSCB ACLY ACSBG2 SAT2 ARF1 ALAS2 NDUFA10 NOX3 HTD2 DNAJB6 HMOX2 B4GALT5 IBA57 OPLAH ACOT4 LOXL1 CPS1 PTEN SLC7A5 ENOPH1 CHPF2 SLC2A1 PDK4 B3GNT7 MT1A COX11 CD44 COMT GABARAPL1 KLHL24 FLT3 MTF1 PANX1 B3GNT2 GDF2 SULT1B1 AIFM2 MGST3 LACC1 OXSM SLC39A8 ACAT1 CYBRD1 GGT6 COMMD1 PAPSS2 MPC1 PROM2 CASP3 ATG16L1 SLC2A8 PTGS2 RGS4 SLC2A6 XBP1 RELA GSR PRKAA1 CHST4 NUBP1 SLC22A17 SUCLA2 MAT2A ATP6V0A4 ST3GAL1 GCDH NDNF MMUT VMA12 SLC35D1 BMP6 HSPA5 STMN1 FANCD2 MAPK3 NGB ISCA1 CIAO3 OXSR1 ERFE GLS2 ADAM9 MT1F HMGCS2 STEAP2 TECR PDHA2 HMOX1 SQSTM1 ATP6V1G1 HMGB1 SLC11A2 NCKAP1 ALOXE3 CHST5 SLC19A2 SLC26A1 PDHA1 GGTLC3 FLVCR1 TPK1 MMGT1 VMA22 PCK2 ATP6V1C2 AHCYL2 AOC2 FH ABCB6 GPX2 PEMT THTPA CHMP5 BACH1 GSTK1 DCT XYLT1 ALOX12B FOXO1 FBXL5 SAT1 FTMT ATOX1 GSTM4 CHST3 GPT2 HSD17B12 PSAT1 LIPT1 FKBP4 AKR1A1 DGAT2 ATG7 SMAD4 MTOR XYLT2 CARS1 OGDH SOD1 MPC2 GABPB1 THEM5 BID NDUFS1 MT1E BAAT NNMT ATP6V0D2 HNF4A DLST SULT6B1 HMGCL ARRDC3 ZNF419 GAL3ST4 MTHFD1 DLD MVD ATP6V0A1 GSTM3 OTUB1 DSE S100A12 ATP7A SLC3A2 KRAS ULK2 MICAL2 GLO1 YWHAE IDH1 COA6 SLC6A9 PGD SNCB PPT1 GLYAT AANAT SUOX CAND1 SULT2B1 CDO1 ZFP69B ACSL1 CHAC1 SULT1E1 JDP2 HAMP DRD4 ALB ELOVL3 ATP5MC3 FDX1 BPNT1 TUBE1 CXCL2 ACSM1 GOT1 NQO1 ANKRD9 RB1 ADAM17 VEGFA PHGDH TXNRD1 EGFLAM ACO1 MMACHC ELOVL5 PELO GNMT ENPP1 CHST1 XAF1 TMPRSS6 MIOX CCNC GABARAPL2 ACSS2 ABCC1 HS3ST3B1 NUBPL HAGH CHST8 ACOT9 PCBP2 FOXO3 VCAN CHAC2 CS SULT1C3 OR5AR1 ACSL3 ACSM4 CAPG ANG ZNF484 MDM2 CA9 ATP6V1F AHCYL1 IFNG CYP1A1 GSTO2 GGTLC1 DCN ATF4 ADAM10 FMOD SLC26A2 MGST1 CDK1 ACOT1 SESN2 NDOR1 ALDH5A1 S100A13 AQP2 HEPHL1 FAR1 ALOX15 FTHL17 FTH1 CIAO2B PAPSS1 GCLM PDHX BECN1 ATP6V0E2 NFE2L1 PDK2 NF2 ACSM2A SNCG SRC EGFR CNOT1 UBA52 GGT7 ST3GAL2 PRDX1 SELENOS OGN AURKA PRND EGLN2 MYB SLC25A1 MAP1LC3C ACSM2B NFE2L2 LOC102724197 ST3GAL4 DBI SULT1C2 NDST3 MT3 SETD1B TFR2 ATP6V1G2 PAX8 ATP6V1H TSTD1 ANGPTL7 GLRX2 RPL8 SQOR B3GNT4 DPP4 TMBIM4 FBXW7 MYC DBH AGPAT3 ELOVL2 LDHA NRAS B3GALT6 ACACA CBS GDF15 NFU1 ISCU HFE AKR1C2 FTL SIRT1 SLC25A10 BNIP3 ELAVL1 PPT2 STEAP4 DGAT1 SLC1A5 HSPA9 TP63 HPX TF ALOX5 MPST MLYCD PDHB ACOT2 HS3ST5 MAP1LC3A SULT1A3 IL6 MT1M VDAC3 TCIRG1 SLC2A3 SULT1A1 BPNT2 TNFAIP3 COG2 DSEL ATP13A2 GAMT UGDH AOC3 ARSG CHST6 ST3GAL3 HEPH PRNP NOX5 MGST2 MT4 EPAS1 ATP6V1C1 PRDX6 SLC31A2 NDFIP1 GCLC DAXX SULT2A1 COX19 NFS1 ACSM6 MTHFR SLC35B3 CUL1 CP CSPG4 GGTLC2 ELOVL7 EIF2S1 LOX STAT5B TXNIP RRM2 CSPG5 MT1X SLC19A3 GSTM2 LONP1 NOX1 LOXL2 NEDD8 ATP6V0E1 CDKN1A HBA1 GSTA1 CISD2 RPS27A SLC2A14 ATG5 PEBP1 DRD3 BOLA2 SLC46A1 ACOT13 AMD1 STAT3 APIP MT1B CCS MTR PMVK TLR4 ATP6V0B SOD3 PIK3CA ULK1 ATP6V1B2 ACSM3 GSTM1 MTDH GGT1 ENPP2 PHKG2 TSC22D3 F8 SCO2 MAPK9 CSGALNACT2 BGN CHST7 RNF7 HERPUD1 HAVCR1 MICAL1 STAT5A B4GAT1 GHR CTNS TTC7A SP1 F5 AHCY SNAI3 ALOX12 DUOX1 SLC40A1 CDKN2A TYR SCARA5 COX17 SCP2 SKP1 GSTA3

Column: 12931_2024_2839_MOESM1_ESM.xlsx-Table_S3-Table_S3_Ten_genes_relative_influence_on_ICSMI
Genes (10): RRM2 ST3GAL4 GCDH KIF14 PEBP1 ST3GAL6 DDIT4 SERPINB5 LDHA FKBP4

Column: 12931_2024_2839_MOESM1_ESM.xlsx-Table_S6-Unnamed_1
Genes (494): ZNF540 NELL2 ENO1 SLC16A3 IL6 DVL3 SPDL1 MBTPS2 SFTPB LIPT1 SHC1 CD83 IL1B DHDH SHC3 ITGB4 CTSH FABP5 MYOZ1 ADAMTS8 FBP2 CLEC10A GCSAML ACTG1 ITGA5 CAPNS1 PRKCB LIFR UBE2V2 CSMD3 GPX2 MS4A1 PIK3CG TXNRD1 TOP2A BCAM MYLIP TFDP1 IGF2BP2 DKK1 TUBA4A TNFSF11 LTA HCFC2 TENM3 FKBP5 PLCB3 TRIM28 VDAC2 CD160 ITGA8 DLAT SMOX CCNB2 BAK1 KLF4 FTO LOXL2 UBE2C MMP7 SCN4A ECT2 HLA-DQA1 WNT3A SPOCK1 NCR3 SOD1 MS4A7 PLCG1 HAS2 CISD1 CXCL5 FOS NAIP ETF1 EPHA2 COL11A1 EZH2 NMUR1 AURKA PRSS3 TLR4 ZNF322 SFTPD CCL26 AGRN ACOT7 EIF2S1 IL1A DCN RAD51AP1 KIF2C IL22RA1 B4GALT1 CAV1 KIF14 WASF1 ITGA6 IRF8 UBA2 FURIN LRIG1 PITX3 RIMS2 COL22A1 CYP24A1 SLC24A4 CR2 OSBPL5 FADD CDC6 ACAT2 ADAMTS12 LRRK2 KRT6A P2RX1 GRIA1 WFDC2 KIF20B ERO1A TPBG MLKL HOXA13 RAB26 YWHAZ KAT8 CHRDL1 TLR2 COL4A3 TUBB3 INPP5J SLC26A11 PPIA NANOS1 DLD CDKN3 AMPD1 PSMC5 CD40LG NPAS2 AGER SYT13 IL20RB NME4 BTG2 PDGFB PLK1 KRT8 COL5A1 TUBB2B BIK RBCK1 IL3RA LMBRD1 GPI HDAC5 ITGB1 GPX8 AGMAT ALDH2 KRT81 GNMT DPT CD9 CD52 DBT ZC3H12D TK1 RAB27B LDHA MELTF NLRC4 NLRP1 DNAJC5B GJB3 SLC46A3 SFTPC RASGEF1B ERCC8 KLRB1 KHDRBS2 GJB2 HLA-DOB MCM2 GPC3 CXCL17 NME1 TFAP2A CPA3 ASPM PPP1R13B HNRNPA2B1 SLC11A2 HNRNPK CYP4B1 GFRA3 BUB1B ITGA2 ALB HYAL1 LAMC2 SAE1 HDAC2 FERMT1 RECQL4 COCH FOSL1 ASCL2 BEX5 IGFBP3 NEIL3 SLC25A34 SERPINB5 IRX2 EPYC TNFRSF1A TERT TSLP SERPINH1 NR3C2 CPAMD8 PFKP ACAN RNF180 SPP1 COL4A6 CLDN6 ALDOA HSP90AA1 GNAI3 HK2 CDK1 PLK2 ANGPTL4 WDR3 CXCL2 CTSD LARP6 HERPUD1 ADA DAPK2 BTK PABPC1 ANLN GALNT2 FCER2 PGM5 AZIN2 CD80 TTK PSMD14 FLNC BIRC3 IL5RA CLIC6 MAPT HMGA2 F12 GIMAP6 SERPIND1 TFRC PDHA1 MAL ALOX12B RRM2 OAS1 HLF KSR1 PITX1 HEMGN KIF15 PRKDC PSEN1 BMAL2 P4HA1 IGFBP1 SELENBP1 HAVCR1 H2AX C6 EIF2AK3 IRX5 HLA-DPA1 PCDH7 ZNF677 FDCSP CENPI UQCC5 TYMS STIL PMEPA1 ITGAL CNR2 TOMM40 EXT1 MTDH RFXAP CAVIN2 PRMT8 VPREB3 PRC1 METTL3 GPX4 S100A16 ENTPD2 SPHK1 GATA2 CCL20 KIF20A TMPRSS11E CNIH1 CX3CR1 PRKCE KRAS S100P IGF2BP3 TIMP1 CTSV ADM KAT2B ABAT TMEM171 CCDC81 DLGAP5 TRIB3 CCR2 PKMYT1 CDKN1A DARS2 PSPH ABCC2 CD19 CAT ZC3H12C GNPNAT1 MAGEL2 MAFF CXCR6 PLCB2 DERL3 HPGDS CPS1 GPR37 LAMP3 FCRLA DDIT4 SPN TRPA1 CTSL FCRL1 ITPKB TMEM163 STAT1 SMAGP F2 CIRBP HNRNPC COL1A1 NUCB2 P2RY13 CIITA SLC2A1 IGF2BP1 PCSK9 SNRPE RFC5 SERPINA1 FBP1 NCBP2 SAT2 SLC31A2 KLK11 PARP1 LAD1 PGK1 SELENOK ACSL3 SACK1A RIPK3 LMNB1 IL16 BARX1 ATG4A ARIH2 TGFBI FBXO9 UCN2 DRAM1 ITGAD GANC SYT2 RHOV RELA FGA CENPE RIMKLA SIRT2 TRIM6 GH1 NFE2L3 CYCS GZMK PTGES CDC25C PSMD2 CANT1 SEMA4B BLK ST13 TRIM58 NLRP7 FMO3 LYPD3 FSCN1 BCKDHB PANX1 PLEK2 AKAP12 SLC15A2 EREG PTTG1 SLC7A5 NKD1 PTPRH PKHD1L1 MAGEH1 STRN4 CDCA8 LRFN4 DDX56 MMP14 TMEM125 DLST IL33 DUSP26 KRT20 DPEP2 TNFRSF13B AP3S1 CHRNA6 PKM GAPDH CLEC2D SSRP1 MKI67 TRAF3IP3 ACP5 CCT6A CD69 ZAP70 BIRC5 NOD1 CCNA2 PGD ARRB1 NUPR1 HCLS1 FSTL3 E2F7 GPX3 C1QL1 SOD3 ACSL4 GSS CASP1 PLOD2 NMI SLC16A13 STX3 HMMR CYBB ADH6 NDRG2 ACAP1 SLC6A17 ID1 BMP5 PEBP1 PRKACA SMUG1 FGF2 DDX24 POLA2 ADAMTS15 IL7R GPC1 PKP2 NBN FBN2 VCAN RAD54L RACGAP1 BCAN IL11
